Gene lists read by software from the paper's tables and supplementary files (Rummagene). Names were converted to human gene symbols, whatever the organism studied; row order is not kept.

Genes (803): SHMT2, MAP2K3, TNS3, ASB9, ESRRB, PIK3R3, TNK2, POLG, PMPCB, CUL2, CIMAP1C, CASP3, MYC, PTPN14, DUT, H2BC21, FASTKD3, SUPT6H, SPART, MRPS26, BCOR, BCR, RUNX2, GAPDH, PRPF8, ACOT1, MTMR6, ASTL, EEF1B2, CNTRL, NDUFAF1, QTRT1, ZNF567, CACNG6, CDC5L, MMAB, FANCD2, MED12L, LARS1, MRPL9, CLEC7A, RC3H1, ATP5F1C, RBM39, CDC25C, TRMU, MRM3, MRPS27, NDUFAF4, MCM2, SDHB, ATPAF2, CCAR2, SPRYD4, HECTD1, CDH1, NIPSNAP2, H4C1, TNS2, SETD9, TTC39B, NDUFAF7, COX5B, HSPA1A, PUS1, SCARB2, DDX17, MPG, GNS, RANBP2, D2HGDH, FADD, MRPL20, MRPS16, ATXN3, RNF31, CHD4, PUSL1, SIX1, SLC25A43, FBXO15, MRPL13, NARS2, SLC25A41, MRPS24, GLOD4, MCPH1, PREPL, MRPL53, RNF123, MTMR7, SNX27, ZC3H18, NDN, NME1, FASTKD4, BCKDHA, NXF1, RHOG, PHB1, KAT6A, RGS20, MRPL14, DCAF4L1, MTG2, NDUFAF5, AK4, CTSH, MAGEA3, CFAP68, PTPN18, SARNP, NDUFV2, AMFR, USP11, PYCR1, MTG1, CDK9, ATP5F1B, YAF2, SLC25A18, CTNNB1, FLAD1, IARS2, DLG4, ZNF598, CUL1, PREP, ITGB1, LARS2, BIRC3, PCK1, ACSF2, RPS6KB2, SPOP, RANBP9, TRIM63, MRPL37, EFTUD2, TSFM, GSK3B, RAF1, CDK2, MRPL21, LZTS2, THSD7B, GSTK1, HADH, MRPL48, IFNAR1, DAP3, TFB1M, LAMB3, ENTPD5, LYRM7, ATP5PF, PLOD3, RBX1, TMCC2, LCK, DCLRE1B, OGDHL, CCDC90B, SAFB, TFCP2, MRPS22, RAB10, PRC1, CHMP4B, FUS, AGR2, MTHFD2, RBM45, AURKA, FYRD1, PARD3, GRSF1, ABTB2, DDI2, GAB2, NDUFA13, THNSL1, ACADSB, SAMD3, MRRF, XRCC3, MRPL46, SKI, SIRT1, HDHD5, KRT31, DUSP4, FAHD2B, BSPRY, CUL3, EDEM3, SLC25A28, TTLL5, QRSL1, SLFN11, RIT1, DHTKD1, THBS3, TFAM, WNT5A, MOV10, HDAC1, HSDL2, ERAL1, TTF1, NEFM, MTCH2, ITLN2, WHR1, NLRP3, MRPS30, AR, CCND1, CEP70, TRMT2B, NDUFA5, TGFB1, IL25, EGFR, INSIG1, CA2, MRPL3, PPIF, PDIA3, OPTN, CFTR, MRC2, PLCG2, PSMD14, PLG, MRPS25, ARNT, PTMS, MRPL47, WDR86, TUBB4B, MRPS11, MYG1, ABHD16B, OGT, SAP30BP, HSPA5, H3C6, FBXO6, NOS2, HSP90AB1, RNF4, AIMP2, PPA2, DKK3, ACSS1, SNAI1, COQ4, TRIM25, FGFR1, TMPO, CHD3, GSR, SPMIP8, PPA1, PSMA3, COLGALT1, OAT, VARS2, GLI3, NR2C2, NMRAL1, HADHA, FBXL6, HSPE1, IDH3B, ANLN, PTCD1, PCED1A, SRSF6, ATP5PO, NDUFS7, TET2, OXNAD1, METTL14, STAU1, PTCD3, NUMB, MRPS10, MRPS15, DVL2, MRPS18B, NDUFA7, CYP21A2, ITGA1, FLCN, AHSA1, PHOSPHO1, REXO2, IMMP1L, RAD52, STYXL1, B4GALT3, TMEM70, DHFR, NFS1, ATP5PB, RPUSD3, MRPL19, NAA40, ETFBKMT, SUCLA2, TUBA1C, NDUFS2, GLUD1, HDAC5, ACSM5, AFG3L2, HNRNPH1, IGSF10, TRMT11, ACAD8, NNT, MTIF2, BCAT2, GATC, MRPS35, CDCA5, CIT, KLHL33, KGD4, ALDH2, PSMB10, EYA2, ACTC1, PYCR2, NEDD8, NDUFS1, UBE2M, ERG, HEXIM1, MRPL45, CPT1A, GLRX5, TRUB2, MRPL42, VRK3, MRPS9, TACO1, TRMT10C, PHGDH, C8orf82, CRY2, GRB2, CEP164, NUDCD2, MDH2, TFAP2D, ELAC2, DLAT, ABL1, ESR2, FN1, PTPN11, HSPD1, SLC25A39, TMEM177, ACO2, NFX1, DCAF5, FECH, SDHA, HSD17B4, FBP1, ASXL1, CLPP, MAD2L2, NT5DC3, CS, ACAA2, KRTAP10-8, ME2, ARAF, PDE12, TARS2, OBSL1, TASOR2, IBA57, MTERF3, BAK1, TULP2, METTL17, RAD18, DOCK4, WDR5, P4HB, ACSF3, PNPT1, GAN, HAGH, IFI16, MRPS28, MRPS14, NDUFS4, NDUFA8, ANKRD55, PSMG1, HSPA4, KIF20A, PDE4B, RAB5B, NDUFS8, AAR2, PRNP, PMPCA, ESR1, CCNF, SLC25A10, ERBB2, ISG15, PDHA1, UQCC1, NDUFA9, RTN4IP1, HNRNPA1, MGAT4C, FGD5, TRIB2, RPUSD4, CTCF, PTEN, OGDH, FAM20C, PCK2, PRKN, NUDT8, ALDH18A1, ECHS1, MRPL38, DDX39B, LAMB1, EEF2, SLIRP, BTF3, ITGA4, SNW1, SUCLG1, TRMT1, NDUFA12, RECQL4, BCS1L, YBEY, DDB2, CUL4B, ACADM, BCKDHB, VDAC1, NDUFA10, DUSP19, HINT2, NUDT19, FAF1, KRTAP10-3, NDUFAF3, ACAT1, UXS1, SDR39U1, MRPL16, PAGE4, TRIM37, NTRK1, PNPLA4, FBXO7, CARS2, CYSRT1, MRPS2, GATA2, ELN, OR14C36, SLC25A1, SRRM2, AARS2, UTRN, CDC73, MRPL58, STEEP1, FBXL2, DNAJA3, MRPL27, LRRK2, FTL, ERCC8, FAHD1, AURKAIP1, CD4, VCP, THEM4, MRPS34, ACOT9, AMBRA1, ALAS1, AKTIP, GTPBP8, NME6, SIRT3, TEX101, SARS2, GDA, DTNA, GATA1, ETFB, NCAPD2, CLPX, AASS, SCAF8, MGME1, RIPK4, OXCT1, COX4I1, MRPS5, UFL1, CDC20, CSNK2A2, CDKN2AIP, SPRTN, KDR, TRMT1L, GID8, LETM1, DDRGK1, AGO4, LONP1, PCGF1, GBA1, MTHFD1L, MARS2, NDUFA6, YAP1, WASHC5, LYPLAL1, MTNAP1, ITFG1, UBASH3A, NDUFS5, ATP6V1A, VRK1, NIPSNAP3A, CCDC8, MCCC2, AURKB, TAF1C, COPS5, NDUFA2, LRRC9, THOP1, TRAP1, LGR4, HMG20A, ECI2, SMS, KRT34, HSPA8, RPAP1, CAND1, NDUFS3, BRCA1, RIN3, DARS2, TRIM43, MRPS21, ASB4, HSD17B10, PACSIN3, OXCT2, TDRD7, NDUFAF2, SOX2, CMTR2, MRPL24, NAGK, ATAD3B, PRDM1, PIH1D1, MCUR1, ATPAF1, TRMT5, GATD3, MRPS6, P2RX1, FASTKD2, BRD4, ZFP36L2, MRPL1, HIBCH, STPG3, INSIG2, MTMR8, YARS2, NDUFS6, GLS, MRPL44, NDUFV1, GMPPB, LMNA, NSUN3, KIF23, PCDH17, NKIRAS1, HSPA9, KIF14, NR3C1, GALNS, COQ5, PTPRR, ALDOA, MAPKAPK5, PSG9, LRRC28, CYLD, SSC4D, DCAF4, SIRT4, UNK, METTL8, PRDX3, KRT17, PRKCG, ABHD18, MAPK14, RBM5, DUSP12, MRPL50, RIOK1, SF3A2, FOXD4L6, NME4, CUL4A, AUH, CSNK1A1, SMURF1, WDR76, SSBP1, CAPZB, FGG, HDAC2, BRD7, LGALS9, GLB1L3, FAM107A, ACAD9, BAD, MEPCE, CCDC158, VIRMA, ADRB2, PAN2, TUBGCP3, MRPS23, PIP4K2C, EIF5A, RASL10B, IGFN1, PPIE, GATB, DAZL, NIPSNAP3B, ALK, RARS2, PACSIN2, OR6J1, ARSA, TANGO2, CLU, ABHD10, NEU4, RCHY1, MAPK6, EXD2, NME1-NME2, VWA8, EED, TUBG1, MRPS7, ACADVL, C1QBP, GLYATL1, APP, EEF1AKMT3, GCAT, GORASP1, MRPL39, POLDIP2, ALDH1B1, B4GALT2, ADSS2, TIMM44, IMMP2L, HNRNPA2B1, RFWD3, SFXN1, CSNK2A1, BPHL, PDPR, HARS2, HDAC4, UBR4, IDH3G, MRPL4, ECT2, NT5DC2, LYRM4, PLEKHA4, HDAC6, TMLHE, AKAP9, EIF4E, LARP7, BCKDK, MTM1, ITLN1, UBC, G3BP1, UBQLN2, PRAMEF17, FASTKD5, INO80B, KRT40, INPP5K, RHOH, GFM1, THG1L, ETFA, NRDC, AK3, DUX4, ALOXE3, BICD2, HUWE1, LRPPRC, UQCRC2, ERCC4, ATG16L1, ASS1, BAX, AMACR, ACOT2, STRN4, C6orf15, BCL2L1, MRPL12, NOS1AP, PPP2R2C, MRPL41, FBXO17, PINK1, ATF2, PTK6, PPT1, C11orf58, METTL3, VCAM1, MRPL43, MRPS18C, EGLN3, PUF60, USP14, KRAS, SUPV3L1, TRIM21, MYH9, ECI1, PDK3, SLC25A33, MRM2, UBL4A, STUB1, SUMO2, ATP5PD, MRPS17, MRPS33, GATA3, MRPS31, DLST, DCAF4L2, SLC9A1, HSCB, NIPSNAP1, RAB1B, C1orf94, TRMT61B, PTPN2, MRPL10, HADHB, U2AF2, KRTAP5-9, LGALS3BP, AKAP8L, FOXRED1, GP5, USP16, CMAS, NSUN4, CUL7
Column: 41467_2023_38797_MOESM7_ESM.xlsx-4d_BioGRID_RBP-BIOGRID_HSPD1
Caption: proteins were identified, many of which were unknown to complex with LIS1 (Supplementary Data **4a**)  Supplementary Data 4

Genes (590): H3-4, DRG1, RLIG1, RPS8, PRMT5, BMI1, WDR5, MOGS, SMTN, WDR77, ARRB2, DNAJC8, BRAF, SEC61B, RAD18, ENAM, COPE, EIF3D, MGMT, RPL35A, EGFR, RPL10A, BRIX1, ETS1, ZFP36L2, H2BC21, SIRT7, RPL31, SMURF1, SPOP, RPS6KA3, RFXAP, SURF6, FBXW7, SOX2, ZNF668, HERC2, IGSF8, HMGB1, FTSJ3, RPL11, HDGF, TNF, DNM1, EFTUD2, FBXO7, OTUD3, CENPN, AGO1, ERCC6, PNMA8A, ANAPC1, PSMD14, HNRNPH1, SNRNP200, GZF1, REST, DNAJC15, MAGEB2, RRP1, CD81, RPS25, WDR87, NR2C2, ING4, RPS17, BTF3, CSNK2A2, RPS4X, PIDD1, H1-5, RPS6KB2, DNAJC2, FBL, NTRK1, EIF3L, RBM8A, CAPZB, WDR43, MAP2K2, HNRNPA1, NUP62, NRP1, NIPSNAP2, H1-10, BYSL, RPS18, IRF1, VDAC2, RCL1, MTF1, DDX41, DCAF1, CDKN1A, RPL36, DHX15, RPL18, EXOSC4, DDX47, RPS5, FGFBP1, BAG5, ARIH2, PTPN6, CUL4B, MRTO4, SNRPD2, PINK1, PRMT1, KCTD10, MYC, YWHAQ, RNF4, NAP1L4, PLOD2, MYBBP1A, SRSF1, SRP14, PTBP1, RPS10, ITGAV, TMPO, ACTL6A, RPS23, DAXX, TERF2, H2AC17, RBX1, S100A11, AURKA, NOP56, EXOSC2, TAF4, DNAJC25, PWP1, COPS6, H2AX, CBX8, STAG2, NXF1, CUL5, MRPS34, RIN3, LIN28A, BNC1, NDN, RPL37A, FAM20C, SLC25A1, VRK1, POU5F1, BRCA1, IFIT3, DDX3X, BIRC3, CEP170, HNRNPU, RPL26L1, LMNA, HNRNPD, RPS3, PPIE, CBX5, MEPCE, MYBL1, RPL12, RIOK3, MRPS7, ITFG1, MAU2, AGR2, SUPT6H, DCAF4L2, SRP19, ESR2, NIFK, H1-2, PTK7, NCBP1, SUMO2, RNF31, NAP1L1, KLHDC4, MIB2, ITGA4, ATG16L1, CHLSN, PPP1CA, SKI, UNK, BTBD7, PAN2, PRKCZ, RPL9, RPL13A, NAA40, SPART, UQCRC2, SNRPN, COPS5, DRC2, RRS1, ZMYND11, HNRNPR, ANAPC7, RAB5A, KRAS, TRIM28, RANGAP1, ADARB1, CDK9, LGALS9, JPH1, TFCP2, PRG4, NBN, SMC1A, RBM39, GRSF1, AAR2, SUPT4H1, LYAR, PRC1, UBE2M, MCM2, IL17B, ADAP1, CYFIP1, MAP2K3, ZFP36, STAU1, PSMA3, MAGED2, HSP90AA1, PLEKHA4, RPS12, RNF123, ERG, H1-4, HDGFL2, API5, CHD3, RSL1D1, ZFP41, RPL27, SRPK2, RDX, METTL14, BAG1, U2SURP, NOP9, NPM1, HDAC6, SRRM1, DNAJC19, ILF2, WDR46, H1-1, CRY2, RCN1, ARFGEF1, RECQL5, RPL28, TRIM37, EXOSC9, MDM2, ANKRD55, EIF5B, RPS3A, SF3B4, VRK3, SNRPD1, POLR2B, CHD4, HNRNPK, PRKN, ZC3HAV1, TARDBP, CAPN6, CUL1, IFIT1, RPL24, KMT2A, RPL23A, CYLD, RPL19, FOXO1, RAD51, DDX50, CCDC8, PPP6C, SMC2, FBXO25, OXCT1, FBP1, RPA3, PAGE4, OBSL1, RPL13, IRF2, MTPAP, PPM1N, SIRT6, RUSC2, CDC73, FAF1, RPL7A, ABCC12, IL7R, CDK11A, HDAC2, CLK1, TRIM25, ZNF746, VDAC3, DCUN1D1, DDX21, RPL30, HK1, TRAIP, RPS13, POLR1C, H2AB2, KCTD12, EIF3H, RPL22, RPS26, RIT1, SREK1, RPS16, EIF3C, EED, PIK3R1, CHCHD3, MTREX, SMC3, EIF6, SNAI1, HEXIM1, RPA2, SPTAN1, DGCR8, RFC3, RPL3, U2AF2, GRK5, NOAZFP, NUCLEOLIN, UBE2A, XRCC5, ERCC8, LASP1, RPS20, RC3H1, RPL4, ILF3, RACK1, NUP42, RBM46, ADAP2, UFL1, RPF2, VHL, RPL18A, GTF2F1, H4C1, DUX4, USP39, CUL4A, UBL4A, SRPK1, ZNF689, SP1, RPL5, CD4, SRSF5, SMARCA4, PSPC1, SRSF3, BRD4, RPS24, USP7, RPS6, SRPK3, RPL6, YBX1, RPL15, RPLP0, DHX30, CTCF, DHX9, PNO1, IGF2BP1, DNAJC1, RCHY1, BRF1, RAB11FIP2, WWP2, ECT2, DDX24, PPP1CB, GNL3, LARP7, ERH, CHMP4C, FN1, KRT17, GPC1, PTMA, ESR1, TERT, SUZ12, PRKRA, RPS19, U2AF1, PPP1R42, BRCA2, MDK, RPL35, SLC9A1, NR3C1, TMEM41B, POLR1B, ABCF2, H1-3, CUL3, FYTTD1, RPL23, ACTN4, CSNK2A1, ALYREF, KIF20A, WIZ, GAN, YAP1, GRB2, RPA1, KIF23, RPL8, UBA52, RECQL4, DAP3, ANP32B, PPP1CC, PHF5A, SMNDC1, NAT10, ELAVL1, TSR1, RBM42, MRPS26, SMARCA5, MYCN, NUDCD2, AKAP5, RANBP9, ARAF, PTPRR, DDX18, FANCD2, HMGA1, EZH2, RPS9, POLR1G, SUPT5H, PABPC1, TP53, NOC4L, RPS27, FZR1, TNIP2, CDK1, RPS7, RRP1B, RPL21, RPS14, ZEB1, OPTN, OGT, CIT, PUF60, ZC3H15, NEIL1, ZNF48, H3-3A, ICAM1, EIF3G, CD3E, H2AC20, SRP9, BAG3, SSB, APEX1, SRP72, RPS11, CDC5L, YY1, SART1, CDKN2A, PA2G4, H3C15, GTF3C1, ZNF346, GTPBP4, HUWE1, ANLN, PCBP1, MCM5, LRRK2, RPL7, PRPF8, RPL14, ARRB1, SAMHD1, FMR1, METAP2, RPS2, SYT13, RIOK1, PTGS1, ACLY, G3BP2, NSD2, SRP68, DIDO1, H2AB3, CDC27, RPL27A, MESD, MSH6, NDRG1, POLR1E, PRPF3, TOMM40, SNRNP70, UBE2S, CAND1, VCAM1, PIH1D1, PTPRZ1, RPLP1, DDRGK1, CTNNB1, PPAN, ZBTB1, MYB, FGD5, RC3H2, EXOSC10, RPL17, UBC, CMTR1, BRD7, NPM3, CCNF, DDX23, RNF168, MDC1, EIF3A, XRCC6, NEDD8, EBNA1BP2, CHMP4B, GRWD1, RBM45, KPNB1, TOP1, NOP53, KRT3, NSUN2, MTDH, CUL7, RNF2, KIF14, SWAP70, CBX6, ZC3H18, CUL2, PNPT1, IFI16, PES1, PHB1, PURG, UTP23, GSK3B, LRRC31, RNF146, NFX1, PARP1, RPS15
Column: 41467_2023_38797_MOESM7_ESM.xlsx-4d_BioGRID_RBP-BIOGRID_NCL
Caption: proteins were identified, many of which were unknown to complex with LIS1 (Supplementary Data **4a**)  Supplementary Data 4

Genes (505): EBNA1BP2, LSM12, ZBTB2, UNK, PRPF6, RBM45, NTRK1, STUB1, DDX39B, SRPK2, RFC5, RUVBL1, RPLP0, NOVA1, SLC25A5, EEF1A1, LUC7L, UFL1, DAZAP1, PTBP1, CPSF7, SRP72, SYNCRIP, BIRC3, CTBP2, RPL14, UBL4A, ANP32A, CRY2, EMC4, FUBP1, PKM, FXR2, MPI, PPAN, EFTUD2, REPIN1, RABEP2, RC3H2, PRPF4, TRIM56, HIF1A, RBM39, ACOT7, POLD1, ATF2, RPL27, SETMAR, TUBB4B, RPS3A, PELO, BOLA2, RPL8, NUCLEOLIN, PCBP1, GLOD4, STIP1, LGALS1, PRC1, HNRNPK, CDC37, BTF3, PCBP4, NDUFS7, HNRNPD, MYO9B, PPIL3, MCM5, RIOK1, RFC3, ATXN2L, ECHS1, MAP4K3, RPS26, NOP16, ECT2, CTSD, CPT1A, PFKP, TIAL1, NMRAL1, RPL12, RPS25, PRPF8, CYRIB, KPNA3, KIF23, HNRNPA2B1, HEBP1, RPL28, RPL7A, CCNT1, SNRPD2, RBM3, AXL, HNRNPA0, CDH1, RAN, ACP1, CCN1, VPS33A, EIF3E, HNRNPC, APP, PSMA3, CRYBB1, XRCC6, RPL6, DDX5, KIF1B, TCF3, CHEK2, PIK3CA, NUDT11, COPE, HNRNPH3, ZCCHC10, NFX1, MATR3, THRAP3, RBFOX2, NPM1, IGBP1, RPL9, PRKRA, GOLGA2, TRIM28, ACAT2, CCND1, RPL5, OCIAD1, TGFB1, WDR76, PCBP3, CPS1, ADSL, HMGA1, FBXO6, TERF2, PDCD6, GNL3, IGF2BP1, FBL, RBM10, WWP2, SRRM1, EGFR, PLEKHA4, PCGF2, DYNLL2, RBM11, DHX9, HNRNPLL, UBQLN2, SRPK3, KHDRBS1, SNW1, TUBB2A, PIH1D1, PPIE, TCERG1, ARGLU1, RBM17, PRKN, HNRNPM, ANKRD55, HNRNPL, CHMP4B, PDLIM7, LUC7L2, TIGAR, BMP4, CTCF, RPS6KB2, PPP1CC, HEXIM1, XIAP, AP2M1, FTH1, CSNK2A2, WRAP53, TAF10, CAND1, EGLN3, CHD3, STAU1, ANXA7, ITGA4, DHX36, NBR1, MET, CIT, ERH, CUL1, CDK2, VIRMA, MCM2, WDR5, OBSL1, BOLA1, MTCH2, YAF2, LMNA, PITPNB, DIMT1, DHX15, YAP1, HUWE1, MIF, DDX24, TLE5, RASSF10, CELF3, EEF2, KDF1, PHB1, ADRB2, ANO7, MEX3C, CDC73, FBXO11, MYC, RACK1, API5, RPL30, NOS2, HNRNPR, ILF3, SART1, SMURF1, FRK, RPL24, NDN, BCL2L1, CDK9, RRP15, DUX4, FAM120A, EIF2AK2, U2AF2, RPL13A, CCAR2, POLH, ESF1, UBL5, EEF1D, BRCA1, CARHSP1, CCT3, RPLP2, SNRNP70, DCTN1, NAT10, EED, KIF20A, HMGB2, ARHGAP4, ANXA11, RPS15A, ZNF281, SOD1, FUBP3, MRPS2, RC3H1, RPL15, DVL3, NPRL2, PHF19, RNF31, SNRPA, WWP1, ESR1, ELOB, TUBB, MRPL4, AGO2, FANCD2, RUVBL2, MKI67, DDX3Y, ADSS2, MTA2, ADK, U2SURP, RPS23, BAX, RECQL, ARF4, AURKB, RECQL4, IGF2BP3, RPS9, NUFIP2, EWSR1, OGT, NGB, EP300, POT1, RAD18, SKP1, ZC3H18, ZNF622, SNCG, TRMT1L, SMC3, CDC5L, IDH1, TKT, PRPF3, SF3A2, SFPQ, FUS, KLF1, PML, BICD2, NONO, FBXW7, RBM12, IMPDH2, H4C1, AAR2, CRY1, TRIP4, PAN2, RPS2, FAHD1, TP53, ZC3H7A, GFER, FN1, FBXO7, PFKM, OTUD4, FSCN1, CFL1, RPL10, TALDO1, TUBGCP3, WEE1, ZNF830, RRP1, CCT4, GRWD1, PEX3, MAST3, UBE3C, ERCC3, ILF2, PHF3, NR2C2, SF1, PUF60, UBE4A, PAICS, RPL19, TRIM25, HSP90AB1, CCNF, NSD2, HNRNPA1, TUBA4A, NEK4, PTBP3, MAP2K3, TSC22D4, SRSF3, SMAD2, CTNNB1, CELF1, RPL26, NAA40, LARP7, RBBP6, RPL4, COPS5, HERC2, KIF14, ISG15, SMC1A, SMARCAD1, RBM47, CIC, SRPK1, HSP90AA1, HNRNPA3, VCAM1, ATXN3, RPL7, RPL31, HNRNPU, CAMK2A, CAMSAP2, CAV3, RALY, TAF15, RPL35A, SNAI1, FOXN2, RPS14, DSTN, UGP2, UBE2M, CD81, CUL7, HNF1B, ACO2, DDX1, UBE2L6, UTP4, RASSF9, ZC2HC1A, UPF3B, PPP6C, TMPO, TFDP1, RPL18, MRPS22, XRCC5, RFC1, DDX6, TXN, RPL27A, ACIN1, INAVA, CRIP1, DDRGK1, TIA1, CYLD, HDAC4, AKR1A1, SPRTN, CUL2, BRD4, ANLN, PIK3CB, COTL1, ELAVL1, CDK1, QKI, EIF2D, DDX52, ELOC, RPL36, PRDX2, LGALS9, TRIP6, PSAT1, OTUB1, RPS4X, RBM14, EIF2S2, TUFM, RIN3, SRSF6, HYPK, WDR33, APOE, MEPCE, PIK3R1, EPOP, RPL3, MED20, YWHAE, PPIG, RBPMS2, MRPS34, NCBP1, SLC25A1, H1-3, MRPS18A, CUL5, YWHAQ, PCBP2, DDX3X, TARDBP, IGF2BP2, MAU2, METTL3, TRIAP1, RBM42, PABPC1, TNRC6B, RACGAP1, KPNA2, RPS6, RPS16, DYNLL1, YBX1, GRHPR, RPL11, UBR5, RPL23, UPF1, BMPR1A, RPS8, ERG, CELF2, RIT1, PPT1, TRUB2, KRAS, TUBB6, RPL18A, METTL14, RBX1
Column: 41467_2023_38797_MOESM7_ESM.xlsx-4d_BioGRID_RBP-BIOGRID_PCBP1
Caption: proteins were identified, many of which were unknown to complex with LIS1 (Supplementary Data **4a**)  Supplementary Data 4

Genes (321): RPA2, RBM22, MTF1, PRKN, EGLN3, PJA2, SNIP1, RPN1, KPNA2, PRPF6, CUL3, HDAC1, KPNA1, DLD, NEK4, PRPF4, CAND1, XAB2, DGCR8, ZBTB2, PRPF3, PRPS1, ZNHIT3, MYC, GLE1, SNRNP70, TADA2A, BUD31, NFX1, LTN1, PPP1R8, NUFIP1, PPP4C, CSNK2A1, DDX5, PPP4R3B, PTEN, VIRMA, VTN, RECQL4, FNBP4, YWHAG, N4BP2, CIT, RNF113B, EP300, KRAS, HNRNPA1, RPS24, CIC, NINL, RPA1, HSPA8, RNF2, MKRN1, UFL1, NAA40, RIOK1, SF3B3, USP39, PLRG1, VPS35, SEC13, USP4, CSNK2A2, LIN28A, CDC5L, IFI16, FGF11, PDHA1, OTUB2, VRK1, RBM5, FZR1, SENP6, UBE2D3, GPATCH1, CHD3, CPSF6, PTCH1, EGFR, BIRC3, CALCOCO2, SMC1A, CHD4, CHMP4C, SON, KHDC4, MEX3C, USP37, USB1, ECT2, IFT81, DHX8, DHX35, VBP1, SNRNP40, FN1, GSTK1, KIF14, COPS5, RBM42, DNAJC17, EIF4A3, YJU2B, NOTCH1, PFDN1, APEX1, HSP90AA1, EFTUD2, STUB1, DLST, SRSF5, TACC3, SETMAR, AQR, SART1, LGALS9, KIF20A, SNRPA, SRP14, PPIE, HEXIM1, PRPF19, LARP7, NF2, RNPS1, AAR2, PSMA3, EGLN2, PSMB4, SF3B6, TARDBP, TRIM25, GCFC2, ITFG1, MKRN2, LAMP2, PHRF1, CEP192, EMC9, CYLD, NUPR1, PIK3R1, HSD17B10, PDIA5, CEP76, ESS2, INO80B, EAPP, UBC, VCP, RBM39, SNRPD2, MAGOH, CZIB, AHSA1, XRCC6, STRN, AGR2, CCDC18, MECOM, OBSL1, ACLY, DNTT, DHX15, UTP14A, WDR5, NKTR, SF3A2, MTHFD1, ISY1, FANCD2, TFIP11, DCPS, NTRK1, SUZ12, CWC15, RC3H2, SNRPF, TSSC4, YBX1, PFDN5, YJU2, ATXN3, CDC40, FAM50A, CEP57, SNRPC, RBM6, BAG5, RBM14, SNCA, BORCS7, MOV10, U2AF1, ZNF830, MEPCE, SNRPB, HDAC5, SRRM2, SNRPD1, SNW1, PPP4R2, RAB14, UNKL, CTNNB1, CRNKL1, CWF19L1, UCHL5, OAS3, RNF20, DDRGK1, ZNHIT2, PRCC, CEP250, MAU2, UBE2A, EED, SF3A3, CUL7, MINDY4, GCC1, SETD1A, STAU1, SRRM1, MTCH1, ZC3H18, H4C1, HNRNPM, PTPN11, CWF19L2, KLF16, RBM10, BRCA1, CCP110, KRT222, LINS1, SLMAP, SYF2, ZDBF2, GLI1, U2AF2, SF3B1, HUWE1, MED12, UBXN1, WWP2, RFWD3, BRD7, TUBGCP3, NDE1, TP53BP2, BAG1, FAM167A, EXOC7, OGT, PRPF8, FLNA, PLEKHA4, RC3H1, MEX3D, NR2C2, NXF1, RPA3, SF3A1, PPIA, PRP4K, PRC1, STRN4, SMNDC1, POLR2A, ECD, RBBP6, CD2BP2, ISY1-RAB43, TOP1, HNRNPH1, BCAS2, SRSF11, EXOC3, SSRP1, DDX42, TRIM14, FUS, RBM25, WDR83, FBXW7, ESR1, SNRNP200, CWC22, CTBP1, UBR4, TAF15, CCDC12, PSMA2, LMNA, TRIM55, KNSTRN, RBFOX2, SRSF1, MAGED1, C1orf52, RNF40, TNIP2, RPS10, CMTR1, NDEL1, ENO1, SNRPA1, CUL1, SMARCAD1, IFT57, CTNNBL1, HSPB1, LGALS3, ELOA, TBK1, PNN, TCOF1, SLC7A6OS
Column: 41467_2023_38797_MOESM7_ESM.xlsx-4d_BioGRID_RBP-BIOGRID_PRPF19
Caption: proteins were identified, many of which were unknown to complex with LIS1 (Supplementary Data **4a**)  Supplementary Data 4

Genes (984): DDX17, ARPC3, HDAC1, CCAR1, TJP2, TCF3, GPATCH11, ZCCHC10, NONO, LSM6, NDN, PRPF40A, PRPF4, RBFOX1, PSMA4, RPS29, NAA10, EIF3M, RPSA, SSB, PSMA8, H1-2, IK, CMTR1, RAB11A, UBR5, GEMIN4, RPS3, MRPS27, NOB1, EFHD2, ATP5F1B, UQCRC2, ARL6IP4, FXR1, TXNL4A, DNAJC9, SMN1, UBA1, AIFM1, MKI67, ELAVL1, PRP4K, AQR, DDX21, RPL3, EIF3E, BANF1, PDHB, PRDX2, HMGB1, CWC22, CHTOP, TARDBP, ESR1, EP300, SF3B2, NCOA5, EGFR, SUZ12, PDIA6, RPS25, VDAC2, MYEF2, PTBP1, BANP, ERH, TTC33, ZMAT2, WBP11, SPIN3, FBP1, RPL15, NSRP1, YAP1, TARS1, MCM5, CUL1, DAZAP1, THOC7, BCKDK, UQCRFS1, CLK2, MYBBP1A, HNRNPC, CDC5L, RRP12, SHMT2, NCBP2, RBFOX2, DES, PNISR, RPS2, BRD4, FAM120C, DDX50, SUGT1, UQCRC1, MRPS17, PPHLN1, TUBB6, DHX38, NTRK1, H1-1, LTV1, SNRNP200, IFI16, HNRNPL, ADAR, FBXW7, SRRM1, SNU13, POLR2E, MCM3, L3MBTL1, RCHY1, SNRPD1, LAS1L, MRPL39, RC3H1, RPL18, MRPS35, KPNA2, STRAP, RPL4, SLC25A4, RTRAF, HNRNPH1, HNRNPH3, CSNK2A1, LAP3, EIF3I, HSPA5, H2AC1, CUL3, H1-4, RPS7, RPL36A, ATP5ME, PPIB, SLC25A5, WDR18, EEF2, RPL6, RCC1, LARP7, CYRIB, PSMC1, OGT, MDH1, EZH2, UBAP2L, GRB10, MRPS26, RAB2A, MCPH1, CCDC124, MFAP1, HSPH1, AK8, MEPCE, CCT2, PRDX3, PPP1CA, ANXA2, MECOM, GRSF1, FUS, GNL3, PAXBP1, RPL23, PRPF8, ATRX, RPL10, SETD2, N4BP2L2, MCM7, ANKRD55, PURA, NUDC, PRDX1, RIOK1, FLNA, RC3H2, NUFIP2, FXR2, PSMB6, MAGOHB, KRR1, MRPS24, RPL3L, NME1, LSM2, PQBP1, APOBEC3A, RPL22, PPP1R10, GMPS, RPS13, MAGEA1, H2BC5, H4C1, SPIN2A, SP100, AHCY, CPSF6, SF3A2, SAV1, KMT2E, ZBTB22, RPL18A, CCDC14, HLA-A, CKMT1A, HSPA8, MRPS28, AICDA, SEZ6L2, RRS1, YTHDF1, RPS27L, HYOU1, DVL3, RBM8A, ALYREF, DDX3X, PSME3IP1, TUBB4A, CSNK2A2, MAFB, NAP1L4, CSE1L, RPL27A, VAPA, DDX52, BIRC3, SF3A1, ZBTB7A, PNN, CRBN, SRRM2, RCN2, FUBP3, NSF, HNRNPU, PIP, LIMA1, TRA2B, SIRT7, CTTN, XIAP, YWHAQ, IRF2BP2, KHDRBS1, CHCHD1, LSM8, YTHDF2, H3-4, RPS17, GPATCH8, NUDT13, DNAJB11, MCM2, HNRNPA2B1, PUM1, FBL, HEATR1, RACK1, PPP2R2A, CPSF3, ACIN1, KRTAP12-2, ACTB, MYL6B, RIN3, PLEKHA4, RPS6, TUBB, CWC15, ITFG1, RPL9, PRRC2C, DIABLO, CIT, TRIM25, WWOX, TOP2A, NKAP, DHX36, RBM4, NCBP1, U2AF2, SF3B6, MAGED2, UFL1, PCBP1, RBM22, DLAT, HNRNPA0, MTNR1A, LDHB, ASS1, SHMT1, PPP3CB, PRKN, TFAM, RPL36, RAN, GEMIN5, AHSA1, PTK6, PSMB3, RPLP2, EIF3J, ACTA2, FARSA, MBNL1, MATR3, EPRS1, AP3D1, INA, EFTUD2, ZCCHC3, PUM2, PA2G4, HSPA1B, RPS15A, EIF3B, PSMC4, GNB1, FEN1, SAFB2, AKAP8L, SMC3, PSMD6, NR2C1, PAICS, THOC5, STAG2, PABPN1, CLK3, KHDRBS2, G3BP2, SRSF10, MAK16, TPM1, CBX3, PRPF3, BARD1, SNRNP40, LIN28A, MACROH2A1, NOL6, TMOD2, XPO1, TOE1, HNRNPR, MDH2, RNF2, SMARCA5, DIS3, PHB2, PGR, EIF3L, MRPS11, ACACA, TUBA1B, MAT2A, RPLP0, SRPK1, WBP4, SIRT6, ASNS, PRPF38A, RPL30, NKAPD1, MTHFD1, ILF2, DDX1, JUN, HSPA1A, FNBP4, MSI2, SUGP2, CAND1, PGD, PINK1, DYNLL1, PSPC1, SNRPB, ANKHD1, EEF1D, SIPA1L3, FUBP1, HSP90B1, VARS1, TNPO3, RPS12, SEC16A, CAPZB, CALU, POLR2C, PPIH, SPTAN1, CTPS1, TRIM26, DDX42, HSP90AB1, NKRF, PRPH, MSI1, STK38, GDI1, CDK12, TRMT1L, PHGDH, RBM7, RPL11, EIF4A1, CCT3, TCERG1, STXBP1, SUGP1, SRSF7, HSD17B10, GTPBP4, PSMC3, SRPK3, RPL21, DAP3, PCBP3, BCLAF1, RPS14, COPB1, YBX3, ETFA, USP39, COPS5, PRPF19, NUMA1, CDK9, ACAT1, RPL13A, MLX, MAP7D1, PUF60, NDUFS3, CASC3, RPF2, RPL27, HOMEZ, SLU7, RBBP4, PGAM1, PPIG, RBM42, DDB1, HADHA, XAB2, SSR4, RPL34, MRPS22, VAT1, DYRK1A, GAPDHS, RPS4X, IFT38, RBM4B, HNRNPF, CELF1, OBSL1, HSPA4, SRSF9, EBNA1BP2, RPL23A, NKTR, RRM2, H2AZ2, UBA52, EIF6, TSR1, EIF4B, PCNA, RNPS1, SRSF6, SNRPE, DDRGK1, ZNF468, KHDC4, PLRG1, ARHGAP19, TUBB3, SEC61A1, SNRPD2, CPSF2, HDGF, HACD3, CS, PHF5A, DNAJC8, HNRNPCL3, RPA3, RPA1, DDX5, STK3, IMPDH2, COPB2, RPL13, CHERP, SRPK2, FMR1, EIF3H, RPN1, TOP2B, DHX40, TUBA1A, ACTR3, MRPL11, UTP14A, MAGED1, SRRM4, TLR3, CHD4, SLC1A5, EHHADH, SH3GL2, GOT2, CD2BP2, SRSF1, SPRTN, RBMX, NARS1, SF3B4, RBM39, MRPS34, SF3B5, MCM4, MAD2L1, TFCP2, HDAC5, CAD, BHLHA15, PREX1, EED, LARP1, TALDO1, HNRNPA1, RAB1A, MRPS23, TMPO, ARHGAP24, ZC3H14, PRKRA, SFN, LAMP2, TUBB4B, POLK, CUL4B, RUNX1, RPL8, BUD31, FZR1, PRRC2A, ARIH2, VIM, GOLGA2, POLR2A, TMOD3, IDH3A, P4HB, LARP1B, EEF1B2, RPS11, RTCB, TOP1, PRMT5, ZFR, KRAS, HSPA1L, TUBAL3, PSME3, HNRNPUL2, NOP58, CAAP1, SUPT16H, PSIP1, RPS20, HPRT1, ILF3, RPA2, ALDH6A1, VTN, NUDT21, RBM14, YARS1, MME, TRIM14, PPP1R8, HNRNPAB, GSN, PCNP, SON, PRDM16, SAFB, PGK1, SREK1IP1, SNRPB2, RAB7A, DLST, NOP2, CLIC1, CCT8, STAU2, PSMB1, MTREX, DDX39A, PHC2, ESR2, SPIN1, DYNC1H1, TUBB2A, SRSF2, COX4I1, HNRNPA1L2, IGF2BP3, ELAVL2, REL, RPS8, DBN1, NOP56, RBM25, PHB1, RPL17, UBC, APOBEC3B, HNRNPA3, SDCBP, TUBB1, ZNF548, SMNDC1, RPL29, U2SURP, RIT1, LSM3, SNW1, RALY, TRA2A, RPS3A, U2AF1, SEC61G, SNRPA, SARNP, RNF113A, CLTC, SNRNP70, TFIP11, ALDH18A1, MRPS15, PSMD12, KDM1A, LUC7L2, ALDOA, CCDC12, WDR1, IRF2BPL, EZR, NINL, NUCLEOLIN, PABPC1, CTNNB1, PTCD3, RPL5, TKT, PPM1A, MACROH2A2, PLEKHG4, RPL38, ACTR2, TFRC, RPS23, SAP18, CAPZA2, HP1BP3, CRNKL1, CKB, AARS1, ATG10, NXF1, NAA40, UBE2O, PPIL1, LTA4H, RPL24, RPL37A, MYC, S100A9, HSPBP1, GLUD1, MMS19, MOV10, YWHAZ, ARPC4, ATXN2L, MADD, RBM12B, DDX39B, HNRNPM, LARP4, RPLP1, ARHGAP20, ARHGDIA, BMP4, KIN, ELAVL3, RPL31, POU6F2, HECTD1, RPL14, DDX6, UPF1, RBBP7, PSMB10, HADHB, GPI, H1-10, RPS9, DCAF15, FBXO7, HSPA9, MDC1, THOC1, RPL26L1, YLPM1, IGF2BP1, EIF3K, SF3B3, HNRNPUL1, PRMT1, ACSL3, STAU1, KHSRP, CHD3, RAB27A, CRMP1, PSMA6, DDX23, RBM23, RPL35A, RPL10L, NAP1L1, SRSF11, PNO1, EIF2S3, JMJD6, TMX1, EIF3D, RPL7, YWHAE, NCBP3, ZBED8L, ARCN1, EIF4G1, RPS19, FASN, PSAT1, CDC42, EIF3C, EIF3G, H2AC7, PPP2R1A, SF1, RPL35, RSL1D1, LDHA, SRSF4, NR2C2, EIF3F, DNAJA1, KCTD10, MCM6, VCP, MRPS18B, ZBTB38, CORO2B, CCAR2, KPNB1, STOML2, SLC25A6, DHX30, ACLY, RUVBL1, TUFM, RCN1, RBM6, TP53, ARHGEF26, GPATCH1, LMNA, SSR3, P4HA1, POLDIP3, SGPL1, HNRNPK, RPS28, PSMD3, MRPS7, MRS2, PPWD1, IGF2BP2, EIF2S2, C1QBP, SF3B1, MRPS10, MAP1B, SND1, RPS24, ATXN2, WWP2, PPIL4, LMNB1, FYTTD1, ACTR1A, ARHGAP36, RPL10A, HNRNPDL, SRRT, PKM, MAGOH, ECH1, UBL5, H2AC8, SFPQ, MAGEA10, RBM14-RBM4, MRPS14, RBM45, PFN1, FAM120A, IARS1, MRPS31, PRPF31, SNRPD3, IPO8, TXN, EIF4A3, TTC14, ACO2, LSM4, RAB10, COIL, SLC3A2, SREK1, CIC, DHX15, HSD17B4, HERC2, DDA1, PARP1, H4C9, SETSIP, RPL28, RPS26, NPM1, RPL32, PABPC4, RPL7A, ACTN4, CAPZA1, WDR82, MYH11, SRSF3, APP, YBX1, ZNF326, SAP30BP, RPS18, TUBA4A, EEF1G, CDC40, LSM12, NIFK, ATP1A1, SAR1A, THAP1, SNRPA1, TRIM28, EEF1A1, SART1, PCBP2, XRCC6, SSRP1, HNRNPH2, GAPDH, AAR2, TOMM22, DHX9, HSPB1, CCT6A, BCAS2, RRP7A, BRD7, MAP1LC3B, ATP5F1A, SYNE1, DROSHA, NEK4, HAT1, CSNK2B, ZNF746, XRN2, BOLA2, MRPS9, RAP1A, CUL4A, PUM3, H2BC3, PHAX, MTCH2, HSPD1, PSMC6, TCP1, RPS16, CFL1, ZC3H18, TRMT112, SNRPF, PSMA2, WAS, WDR77, GCN1, PPIE, PRDX4, HNRNPD, DCTN2, SYNCRIP, CUL7, TAF15, BYSL, ACTN1, HSP90AA1, H2BC1, EIF3A, RBM10, NACA, RPL12, RPL19, XRCC5, CLK1, ACAP2, ARF1, GDI2, HMGB3, CANX, ENO1, ISY1, SVEP1, DHX8, INO80B, PRKDC, DDX24, RPS10, TBR1, ZC3H11A, SNRPC, TADA2A, CCT7, CCT5, EIF2S1, SLC4A1AP, CTNNBL1, MSN, PSMD1, PRPF6, GOT1, BRIX1, SMU1, POLR2B, SF3A3, WDR76, THRAP3, AKAP8, DDX20, MED9, HSPA2
Column: 41467_2023_38797_MOESM7_ESM.xlsx-4d_BioGRID_RBP-BIOGRID_RBM39
Caption: proteins were identified, many of which were unknown to complex with LIS1 (Supplementary Data **4a**)  Supplementary Data 4

Genes (393): RNF2, RBM10, CHMP4C, UBQLN2, TRIR, SF3A2, SAP130, SNRPN, SRRT, EIF4A3, RPL31, TPM1, PHB1, PNN, MCM6, TOP1, VIRMA, SF3A1, EZH2, TRIP4, TRA2B, WDR5, TEPSIN, UGGT1, SNRPD2, SRSF3, TCERG1, PLK4, KRAS, NEK4, RIOK1, SSBP1, CCDC8, RPSA, SFPQ, CCT6A, SNRNP25, ANLN, WWOX, SRRM2, CHD4, COPB1, RPL23A, RHBDD1, SNRPE, SCARB2, TOX4, TUBA1B, ZC3H11A, RBM39, HNRNPA0, HMGB1, RPS2, EPRS1, SSR3, KPNA1, NES, FBXW7, BIRC3, CUL3, RPL19, ZNF326, SF3A3, SRP9, SMC3, SNRPB2, REXO4, ERG, PHF5A, MKRN1, SF3B6, SMC1A, WWP2, FOXQ1, RPL3, HNRNPM, LIN28B, PPP1R8, CIT, CRNKL1, EED, FOXL1, HNRNPK, XRCC6, USP10, LMNA, SURF4, RNPC3, AP2A1, CHEK2, EWSR1, COPA, SUZ12, CCNE1, PLEKHA4, DUX4, MEPCE, H1-4, DDX5, PRPF31, RPLP0, NUPR1, ZC3H18, PRR11, RC3H2, MMGT1, SF3B1, AURKB, SRSF5, YWHAZ, PAGE4, ACIN1, ZBTB7A, ZCRB1, BRCA1, RSL1D1, PPAN, SMAD5, CDC40, TP53BP1, DPF2, SMAD9, PRPF6, MATR3, IFI16, WDR82, KIF20A, SNRPA1, RPA2, H3-3A, FANCD2, RPL18A, SNRPF, ACTC1, SRSF1, XRCC3, PUF60, THOC1, PLRG1, SNRNP200, SON, CHMP4B, RC3H1, CIC, CAND1, SIRT7, SUGP1, AR, DDX39B, U2AF2, SNRPD1, ESR1, RPL13, H1-1, TFPI, ARRB2, STAG1, EMC2, DDX18, RPL10, RIGI, PIH1D1, TRMT112, ATG12, MYO1C, RPL26, UTP23, WAPL, UNK, CCDC12, GPATCH11, BCLAF1, NCBP1, DDX23, NR2C2, RAB3IP, ATXN3, CHD3, PRPF19, TOPORS, RBM14, FOXB1, H1-7, RECQL4, H3C1, MFAP1, ILF3, THRAP3, OBSL1, RPSA2, SLFN11, PPIL1, H4C1, RPL35, NTRK1, SART1, UFL1, ERCC6, ALYREF, COMMD6, NAA40, MCM7, RIN3, DDX42, APOBEC3D, FLCN, MINDY4, RPS10, SLBP, LARP7, LONP1, YWHAE, KRR1, BRD4, APBB1, TP53, CDCA5, COMMD4, RBM22, PCNP, EP300, RANBP2, N4BP2, NFIC, EGFR, TRIM24, RNF4, RPS19, HTATSF1, SNRPD3, SPDL1, RSRC1, MTF1, P4HA1, CAPZA1, RPA3, NOL12, SNW1, VTN, ILF2, SNRNP35, RCHY1, BCAS2, NSRP1, FOXK2, CWC15, TAF15, CCDC97, SLC4A1AP, DDRGK1, PRPF4, MYC, USP39, THOC7, USP2, SURF6, NEIL1, MOB4, COPG1, PPP4R3A, ABT1, SCYL1, SF3B3, NIPBL, FUS, EMC1, SNRNP48, CYLD, GRWD1, ARCN1, TMPO, MAU2, RALY, RBM17, SF3B4, GSK3B, HNRNPR, SSRP1, MAGOH, RPA1, SRSF6, HDAC5, SNRPG, ECT2, SART3, DNAJC8, PRP4K, PSME3, SNRPB, TFIP11, COPZ1, PIGS, CT45A5, SKIC8, YBX2, FBXO6, CLK1, SNRPA, NELFE, SNRNP40, LSM4, MCM4, RIT1, IL7R, H1-3, H1-5, DCPS, CUL7, SUMO2, H3C6, PRPF40A, LRRC59, STAU1, MCM2, FBXW11, PPP4R2, NUDT21, U2AF1, STAG2, ERH, SF3B5, TMED9, FGFBP1, CCAR1, SNIP1, HDAC3, SRRM1, HEXIM1, RBM7, SMAD1, YES1, TARDBP, C11orf58, KPNA2, AAR2, SMURF1, RBM8A, CALM1, PINK1, CSNK2A1, SNAI1, FN1, KIF14, PRC1, SAP18, NAF1, PAXBP1, COPS5, CD2BP2, WBP4, RBM25, RBMX, RBM15, MAP1LC3B, HNRNPC, TIMM13, ZBTB2, ZRSR2, ZBTB33, REST, LIN28A, PRPF3, TXNL4A, UBAP2L, MDM2, CDC5L, PPP4C, LGR4, FZR1, PDS5A, E4F1, RRS1, SMNDC1, KIF23, SMU1, SF1, EFTUD2, U2SURP, SCNM1, SF3B2, RNPS1, CUL1, NUDCD2, BRF2, TTC33, CMTR1, CDK9, BAZ1B, MCM5, RPS8, PRPF8, BRD7, DHX15
Column: 41467_2023_38797_MOESM7_ESM.xlsx-4d_BioGRID_RBP-BIOGRID_SF3B1
Caption: proteins were identified, many of which were unknown to complex with LIS1 (Supplementary Data **4a**)  Supplementary Data 4

Paper: PMC10244377 (part 5 of 7)
